Paper: PMC5100057
Source: Rummagene, which extracts columns of genes from supplementary tables. Genes are given as human symbols even where the study used another organism, and not in the table's order.

Column: supp_msw215_Cagan_Supplementary_Gene_Enrichment_Tables_HKA_S16_S65.xlsx-S41-S41_HKA_GO_enrichment_results_-_G_g_gorilla_positive_selection
Caption: Supplementary Data
Genes (88): ACTN3 AQP2 AQP5 ARHGAP39 ARNT ATP5MF BAD BBS1 C8orf82 CAMKV CBFB CCDC85B CCNF CCS CD2BP2 CDK20 CENPT CERS5 CNIH2 COX14 CPSF4 CTSF CTSK DCTPP1 DDN DMXL2 DPP3 DRAP1 FKBP2 FOSL1 GAL3ST3 GOLPH3L GPD1 GRK2 GSPT1 HNRNPH1 HORMAD1 HYAL1 HYAL2 HYAL3 KDM2A KLC2 MAP4 MRPL11 NPRL2 NTN3 NUTF2 PACS1 PARN PARP14 PC PELI3 PKD1 PLCB3 POC1A PPP1R14B PRKAG1 PTCD1 RAB1B RBM14 RBM4 RBM4B RHEBL1 RPL13 RPRD2 RSL1D1 SF3B2 SGCB SMARCD1 SPTBN2 SYT12 TBC1D24 TBX20 THAP11 TMEM115 TRAIP TSC2 TSNAXIP1 TUSC2 WWP2 YIF1A ZMYND10 ZNF394 ZNF48 ZNF747 ZNF768 ZNF771 ZNF789

Column: supp_msw215_Cagan_Supplementary_Gene_Enrichment_Tables_HKA_S16_S65.xlsx-S50-S50_HKA_GO_enrichment_results_-_P_t_troglodytes_positive_selection
Caption: Supplementary Data
Genes (18): ADAMTSL4 ATG13 DOCK3 FAF1 GSTP1 MAP3K11 NCOR1 NIPBL PIAS1 PKD1 PPP1R35 PRKAR2A RABGAP1L RAD54L2 RANBP10 RELA SP7 SUMO1

Column: supp_msw215_Cagan_Supplementary_Gene_Enrichment_Tables_HKA_S16_S65.xlsx-S54-S54_HKA_GO_enrichment_results_-_P_abelii_positive_selection
Caption: Supplementary Data
Genes (15): ALK BCR CDK8 CR1 CR2 DAG1 EPHA3 FASTKD4 MAP3K3 MST1R NEB OBSCN PEAK1 RAF1 TTN

Column: supp_msw215_Cagan_Supplementary_Gene_Enrichment_Tables_HKA_S16_S65.xlsx-S59-S59_HKA_GO_enrichment_results_P_paniscus_balancing_selection_excluding_MHC_locus
Caption: Supplementary Data
Genes (14): ADGRL3 ALK GLYATL1 GLYATL2 GPR179 GRM5 NPSR1 OR2M2 OR2M5 OR2M7 OR2T12 OR5H6 PTPRN2 TSHR

Column: supp_msw215_Cagan_Supplementary_Gene_Enrichment_Tables_HKA_S16_S65.xlsx-S64-S64_HKA_GO_enrichment_results_P_abelii_balancing_selection_excluding_MHC_locus
Caption: Supplementary Data
Genes (21): ABCC6 DOC2B KANK1 KCTD7 OR10H1 OR10H5 OR11G2 OR11H6 OR11H7 OR1B1 OR1Q1 OR4K1 OR4K15 OR4K5 OR6Q1 OR9Q1 PCDH15 PSD3 RAET1L TNFRSF13B XKR3

Column: supp_msw215_Cagan_Supplementary_Gene_Enrichment_Tables_HKA_S16_S65.xlsx-S65-S65_HKA_GO_enrichment_results_P_pygmaeus_balancing_selection_excluding_MHC_locus
Caption: Supplementary Data
Genes (11): ADGRE2 MCHR2 OR13A1 OR1B1 OR1D4 OR1Q1 OR2S2 OR4K15 OR4K5 OR7A5 OR7C1

Column: supp_msw215_Cagan_Supplementary_Gene_Enrichment_Tables_FWH_S75_S92.xls-S75-S75_FWH_GO_enrichment_results_G_g_gorilla
Caption: Supplementary Data
Genes (108): ADAM18 ADAM7 ADGRB3 ADGRD1 ANO4 APP ARL4A ASAP1 ATRNL1 BCL2L10 BCL2L14 BPI CABS1 CD1B CD96 CDH13 CDH9 CNTN4 CNTNAP5 COL14A1 COL19A1 CPLX2 CSMD1 CTNNA3 DLG2 DMXL2 DNAAF11 DNAH9 EIF2B1 FER FER1L6 FHIT GABRB1 GALNTL6 GAN GNB5 GRID2 GRIK1 GRIK2 KCND2 KCNH8 KCNIP4 KCNMB2 LEF1 LHFPL3 LMTK2 LY96 MAK MEGF11 MSRA NCAM2 NECTIN3 NLGN1 OCA2 OPCML OR2L13 OR2L8 OR52K1 PCDH20 PCLO PDE4D PHLDB2 PICALM PLA2G5 PLCB4 PLCG2 PPM1L PRKG1 PTGER3 PTPRG PTPRO PTPRQ RAB27A RERGL ROBO1 ROR2 SCFD1 SEC11C SEC23A SERAC1 SGCD SLC27A6 SLC38A9 SLC49A4 SLC4A4 SLC7A2 SLC8A1 SLCO1B3 SLMAP SORCS1 SPAM1 SPOCK1 STEAP1B SYNE1 TAS2R1 TAS2R14 TAS2R50 TMEM14B TMEM70 TMEM87A TMPRSS11A TMPRSS11B TRDN TSC1 TTC8 TYR VPS39 VWF

Column: supp_msw215_Cagan_Supplementary_Gene_Enrichment_Tables_FWH_S75_S92.xls-S76-S76_FWH_PheWAS_enrichment_results_G_g_gorilla
Caption: Supplementary Data
Genes (9): ADAM18 ADGRB3 CRACR2A LHFPL3 LMTK2 PTPRG SGCD THADA TNNI3K

Column: supp_msw215_Cagan_Supplementary_Gene_Enrichment_Tables_FWH_S75_S92.xls-S77-S77_FWH_GO_enrichment_results_H_sapiens
Caption: Supplementary Data
Genes (92): ABCC11 ADAM28 ADAMDEC1 APBB2 AQP4 ARHGAP24 ART3 BNC2 CAMK2N1 CCR4 CDH13 CDH18 CDH20 CDH23 CERK CHL1 CLDN17 CNR2 CNTN4 CNTNAP2 CNTNAP5 COL4A3 CTNNA3 DNAAF11 DNAH8 DTNA ERBB4 F5 FAT2 FCRL2 GFRAL GLP1R GRID1 GRID2 GRIK2 GRIN2A GRM5 GSTO1 GSTO2 HDC HLA-DQA2 HLA-DQB2 HMCN1 HPSE2 ITGA11 KANK1 KCNB2 KCNE4 KCNJ16 KCNK13 KIRREL3 LGR5 LSAMP MAP2 MYLK MYO3A NCAM2 NPFFR2 OPCML OR10C1 OR11A1 OR14A16 OR1A2 OR2B6 OR5B3 OR5V1 PAK1IP1 PALMD PCDH15 PKD1L1 PKHD1 PLSCR4 PPEF2 PTEN PTH2R PTPRD ROR1 SDK1 SELP SGCZ SLC16A7 SLC19A3 SLC6A15 SNTG1 SPINK5 TPH2 TREM1 TRHDE TSHR TUSC3 UTRN WWOX

Column: supp_msw215_Cagan_Supplementary_Gene_Enrichment_Tables_FWH_S75_S92.xls-S78-S78_FWH_KEGG_enrichment_results_H_sapiens
Caption: Supplementary Data
Genes (10): CNR2 GLP1R GRID1 GRID2 GRIK2 GRIN2A GRM5 NPFFR2 PTH2R TSHR

Column: supp_msw215_Cagan_Supplementary_Gene_Enrichment_Tables_FWH_S75_S92.xls-S79-S79_FWH_GO_enrichment_results_P_paniscus
Caption: Supplementary Data
Genes (78): ABCA8 ADGRL3 AJAP1 ALK AMOTL1 ANO2 ANO3 ANTXR1 ARHGAP17 ARHGAP31 ASIC2 C7 CACNA2D1 CADM2 CALN1 CD109 CDH12 CDH18 CDH8 CDSN CHRNA7 CLIC6 CNTN1 CNTN3 CNTNAP2 CYFIP2 DCC DGKI DIO2 DLGAP1 DSC3 EMCN ERC2 FABP1 GHR GLRB GOPC GPC6 GRB10 GRIN3A HLA-C IGSF11 ITGA8 KCNIP4 KCNJ5 KIRREL3 LAMA2 MAGI1 MAP4K5 MAPK10 MCC MDGA2 MERTK MUSK OR8B4 PCDH15 PEX5L RAB38 RGS6 SGCD SGCZ SHROOM3 SLC36A1 SLC44A1 SLC5A11 SLCO1A2 SNAP91 SPHK1 STAB2 SULF1 SYNE2 SYNPR TPO TRDN TRHDE TRPC6 TSHR UNC13C

Column: supp_msw215_Cagan_Supplementary_Gene_Enrichment_Tables_FWH_S75_S92.xls-S81-S81_FWH_GO_enrichment_results_P_t_schweinfurthii
Caption: Supplementary Data
Genes (29): APBB2 CATSPER3 CDH13 CHAT CHRM3 DISC1 DLGAP1 DNAI2 EPHA8 FGD4 FZD8 GRM7 IQGAP2 KCNIP4 NCAM2 NRCAM NRXN1 P2RX7 PCDH15 PTGS2 SGCD SGCZ SLC8A1 SNTG1 SYNDIG1 SYNPR USH2A UTRN WWOX

Column: supp_msw215_Cagan_Supplementary_Gene_Enrichment_Tables_FWH_S75_S92.xls-S82-S82_FWH_KEGG_enrichment_results_P_t_schweinfurthii
Caption: Supplementary Data
Genes (15): DGKI GLG1 HLA-DMA HLA-DMB IMPA2 INPP4B ITGA8 ITPR1 NCAM2 NRCAM NRXN1 NRXN3 PIK3C3 PIP4K2A PLCG2

Column: supp_msw215_Cagan_Supplementary_Gene_Enrichment_Tables_FWH_S75_S92.xls-S83-S83_FWH_GO_enrichment_results_P_t_troglodytes
Caption: Supplementary Data
Genes (13): CACNA1C CTNND2 DISC1 DLGAP1 EXOC4 GOPC KCNIP4 KIRREL3 MAGI2 RPTOR SHISA9 SPOCK1 SYNDIG1

Column: supp_msw215_Cagan_Supplementary_Gene_Enrichment_Tables_FWH_S75_S92.xls-S85-S85_FWH_GO_enrichment_results_P_abelii
Caption: Supplementary Data
Genes (40): ACTL8 ARHGAP24 ARHGAP26 BCR CABYR CAPZB CEP57 CETN1 DAPK1 DENND2A DENND2B DLG2 DNM3 DOCK10 DOCK2 DYNLRB2 ERBB4 EXOC4 FER KIF13B KIF14 KRTAP4-4 KRTAP4-5 KRTAP4-6 MCPH1 MTMR2 MYH4 MYH8 MYOM2 NEB NOS1 PKHD1 PPP2R2B RAPGEF4 SBF2 SHANK2 SMC3 TUBA8 WASF3 WDR62

Column: supp_msw215_Cagan_Supplementary_Gene_Enrichment_Tables_FWH_S75_S92.xls-S86-S86_FWH_GO_enrichment_results_P_pygmaeus
Caption: Supplementary Data
Genes (70): ACTL6A ACTR3 ADCY8 ADGRB3 ANKS1B ANO2 ANXA5 CAMK1G CATSPER3 CDH12 CDH19 CLDND1 CNTN5 CNTNAP2 CSMD3 DLG2 DLGAP1 FER FRMD4A GABRB1 GFRA1 GLRA3 GPR12 GRM5 GRM8 ITGB5 KCNAB1 KCNMA1 KCNS3 KIRREL3 KTN1 LPP LRP2 MAGI1 MEGF11 NCAM2 NKAIN2 NKAIN3 NMUR2 NRG3 NRXN3 OR2A12 OR2A25 OR51B2 OR51B4 OR5K2 P2RY12 PCDH9 PERP PIK3AP1 PIK3C2G PRAME PRKCH PSD3 PTPRC RAB27B RELL1 RGS22 RGS9 SI SLC16A12 SLC41A2 SLC5A12 SLCO4C1 SNTB1 STK39 SULF2 SV2C TRPC4 UNC13C

Column: supp_msw215_Cagan_Supplementary_Gene_Enrichment_Tables_FWH_S75_S92.xls-S88-S88_FWH_KEGG_enrichment_results_-_Genes_with_signatures_of_positive_selection_in_at_least_3_lineages
Caption: Supplementary Data
Genes (16): CNTNAP2 FGF14 GALNTL6 GRID1 GRID2 GRM7 IDO2 INPP4B ITGA8 NCAM2 NMNAT2 NRXN3 PRKN SGCD SPTLC3 TUSC3

Column: supp_msw215_Cagan_Supplementary_Gene_Enrichment_Tables_FWH_S75_S92.xls-S89-S89_FWH_PheWAS_enrichment_results_-_Genes_with_signatures_of_positive_selection_in_at_least_3_lineages
Caption: Supplementary Data
Genes (9): BTNL2 CDH12 CSMD1 DLG2 GRM7 ITGA8 LRMDA NCAM2 PRKN

Column: supp_msw215_Cagan_Supplementary_Tables.xlsx-S6-Unnamed_12
Caption: Supplementary Data
Genes (776): ABCA2 ABCC6 ACKR5 ACOT2 ACSM6 ACTL9 ACTN3 ACVR1C ADAM22 ADAM29 ADAMTSL4 ADCY8 ADGRG7 ADORA2B AGAP3 AGFG2 AGO4 AK9 AKNAD1 AKR1C2 AKR1C3 AKT3 ALDH1A1 ALDOA ALK ALKAL2 ALKBH4 ALX1 ALYREF AMBRA1 AMT AMY2B ANAPC11 ANAPC2 ANAPC7 ANKRD55 ANKS3 ANO5 AP1B1 AP4E1 APOBR AQP10 AQP2 AQP5 ARB2A ARFIP1 ARHGAP1 ARHGAP27 ARHGAP39 ARHGDIA ARID3B ARL13B ARNT ARPC3 ASH1L ASIC1 ASXL2 ATF7 ATG13 ATP11A ATP5MF ATP5MF-PTCD1 ATP8B2 ATP8B4 ATPAF2 ATRNL1 ATXN2L AZI2 B3GLCT B9D1 BAD BAIAP3 BBS1 BCL9 BCR BLTP1 BNIPL BOP1 BPTF BRAT1 BSN BTBD18 BTBD19 BTN2A2 BTN3A1 BTN3A3 BTNL3 C11orf68 C11orf86 C12orf56 C12orf76 C17orf107 C1R C1RL C2orf15 C2orf78 C3orf62 C8orf82 CACNA1I CACNA2D2 CAMKV CAND2 CAPN7 CAPRIN2 CARMIL3 CASP2 CBFB CCDC174 CCDC175 CCDC3 CCDC71 CCDC85B CCDC87 CCNF CCNT1 CCS CCT6B CD163 CD163L1 CD2BP2 CD46 CD5L CDC27 CDH16 CDH23 CDHR4 CDK20 CDK6 CDK8 CELF1 CENPT CEP290 CERS5 CES2 CFH CGB1 CGB2 CGB5 CHCHD6 CHLSN CHRM4 CHRNE CHST1 CIAO2B CIMAP1D CIMIP7 CLCC1 CLCN1 CLCN3 CLEC18A CLEC2D CLN3 CNIH2 CNNM4 COG3 COX10 COX14 CPEB4 CPNE7 CPNE8 CPSF4 CR1 CR2 CRHBP CRIP1 CRIP2 CROCC CSNK1E CTCF CTDSPL2 CTRL CTSF CTSK CUX1 CYB561D2 CYP19A1 CYP21A2 CYP2F1 CYP3A43 CYP4A22 CYP4V2 CYSRT1 CYSTM1 D2HGDH DAAM1 DAG1 DALRD3 DAP3 DCAF1 DCTPP1 DDAH1 DDN DDX10 DDX28 DDX42 DDX50 DEDD2 DEFA1B DEFB125 DENND5A DENND6A DENND6B DGAT1 DGKD DGKZ DHRS4 DHRS4L2 DLGAP4 DMRTA2 DMXL2 DNAAF8 DNMT1 DOC2B DOCK3 DPEP2NB DPF1 DPP3 DPP4 DRAP1 DRC2 DRC3 DTNA DTWD2 DUS2 DUSP11 DUSP4 DYNLT4 E2F5 ECH1 EEFSEC EGFLAM EHBP1L1 EIF2B3 EIF4A3 ELF2 ELL3 EMID1 ENTPD8 ENTREP3 EPB41 EPB41L1 EPB42 EPHA3 EPHA6 EPN2 ERBB3 ERICH6B ESPN ESYT1 EWSR1 EXOC5 EXOC6B F2 FAF1 FAM131B FAM13A FAM185A FAM194C FAM89B FASTKD4 FBLN2 FBXL13 FBXL7 FBXO24 FBXW10 FCGBP FCHO2 FHOD3 FKBP2 FKBP7 FKBP9 FOSL1 FRMD5 FRYL FTSJ3 FUT7 GAA GAL3ST2 GAL3ST3 GAPVD1 GARIN2 GART GAS2L1 GBA1 GFOD2 GJA8 GLT8D1 GLYCTK GMCL2 GNAL GNL3 GNPTG GOLPH3L GON4L GPD1 GPER1 GPHRB GPN3 GPR137 GPR179 GPSM2 GPX1 GRAP GRK2 GSK3A GSPT1 GSTP1 GUSB HDLBP HEATR4 HERC2 HERC4 HLA-E HMG20A HNRNPA1L2 HNRNPC HNRNPH1 HNRNPL HORMAD1 HPF1 HPS5 HSD17B12 HSF1 HYAL1 HYAL2 HYAL3 HYAL4 HYDIN HYPK IHO1 IL27 IL37 IP6K1 IQCF6 IQCJ-SCHIP1 IQSEC1 ITCH ITFG1 ITGAL JKAMP KANK1 KANSL1 KANSL2 KCNIP3 KCNK3 KCNK7 KCTD7 KDM2A KIAA1328 KLC2 KLHDC8B KLHL2 KLKB1 KMT2C KMT2D KRABD5 LCAT LCE2B LCE2C LCE2D LDHAL6A LEPR LFNG LGALS13 LGALS4 LGALS8 LHB LIMD2 LIMS1 LMBR1L LONP2 LOXHD1 LRCH3 LRCH4 LRP5 LRRC66 LRRIQ1 LRWD1 LSP1 LTBP3 LYG1 LYG2 LYPD6 MAGI3 MALL MANF MAP1A MAP1LC3A MAP3K11 MAP3K12 MAP3K3 MAP3K5 MAP4 MCL1 MCRIP1 MDK MEPCE MFAP1 MFAP2 MGAM MINK1 MKRN2 MLKL MOSMO MPRIP MRPL11 MRPL45 MRPS5 MST1R MSTO1 MTA1 MTHFD2L MTX2 MUC5AC MUC6 MYO19 NACAD NAE1 NAIP NCKAP5L NCOA2 NCOA4 NCOA6 NCOR1 NDOR1 NDST3 NDUFAF3 NEB NEK4 NETO2 NFATC1 NFIX NICN1 NIF3L1 NIPA1 NIPBL NLRC4 NLRP11 NPFF NPFFR2 NPIPB6 NPRL2 NR2F1 NRXN1 NRXN3 NSMF NTN3 NUP210 NUTF2 NYAP1 OBSCN OCA2 OR10H1 OR10H5 OR11A1 OR12D1 OR2B8 OR4K1 OR4K2 OR4K3 OR4K5 OR5D14 OR5D18 OR5L1 OR5V1 OR8G1 OR9G4 ORAI2 P4HTM PA2G4 PACS1 PALS1 PAQR9 PARN PARP14 PC PCNP PCNX3 PCYOX1 PDCD1 PDGFA PDIA3 PDP2 PDZD9 PEAK1 PELI3 PGA4 PGA5 PGAM5 PHKB PIAS1 PIGL PIGU PJVK PKD1 PLCB3 PLD6 PLEKHA3 PLEKHG5 PLEKHM1 PLXNB2 PNLDC1 PNPLA7 POC1A POFUT4 POLH POLR2J POU5F1B PPIL3 PPIP5K1 PPP1R14A PPP1R14B PPP1R27 PPP1R35 PPP1R3C PPP4C PPP6R3 PRB2 PRKAA1 PRKAG1 PRKAR2A PRKRA PRMT3 PROS1 PRR4 PRUNE1 PSKH1 PSMB10 PSMC5 PSPC1 PTCD1 PTCH2 PTPRC PUS10 PVRIG PXMP2 PYHIN1 RAB1B RAB2A RAB42 RABGAP1L RABGEF1 RAD54L2 RAET1E RAET1G RAF1 RAI1 RANBP10 RASA3 RASA4B RASSF8 RBM14 RBM14-RBM4 RBM15B RBM4 RBM4B RBM6 RDH16 REL RELA RFPL4A RFPL4AL1 RGPD8 RGS7 RHBDD3 RHEBL1 RHOA RHPN2 RIC8B RMI2 RNASE3 RNF17 RNF208 RNF224 RNF4 RNF6 RNPC3 RO60 RPGRIP1 RPL13 RPL32 RPL37 RPL41 RPRD2 RPS15A RPS5 RRAD RSL1D1 RUNDC3B RUVBL2 SACK1G SAMD9 SAP25 SAXO3 SCAMP3 SCHIP1 SCN11A SCUBE2 SCYL1 SDK1 SEC24C SELENOH SEMA3F SERF2 SERINC4 SERPINB11 SERPINB3 SERPINB4 SF3B2 SGCB SH2B1 SHISAL1 SHMT1 SHTN1 SIPA1 SIPA1L3 SLC12A4 SLC17A6 SLC1A3 SLC20A2 SLC24A4 SLC25A48 SLC26A9 SLC27A2 SLC4A10 SLC5A10 SLC9B1 SLC9B2 SLCO4C1 SMAD4 SMARCD1 SMARCD2 SMCR8 SNRPG SNX29 SNX6 SOD2 SP7 SPACDR SPATA13 SPCS1 SPDL1 SPECC1 SPECC1L SPINT2 SPINT3 SPMIP11 SPTBN2 SREBF1 SSNA1 STAG3 STAT4 STING1 STX19 STXBP5L SUGT1 SUMO1 SYT10 SYT12 TAF12 TARBP2 TAS2R39 TAS2R40 TBC1D10B TBC1D24 TBX20 TBX6 TCAF1 TCERG1L TCHH TCHHL1 TCP10L TCTA TEDC1 TEDC2 TEKT5 TERB2 TGM7 THAP11 TIGD4 TIMM23 TIPE3 TMBIM6 TMEM115 TMEM139 TMEM151A TMEM200B TMEM203 TMEM225B TMEM248 TMEM40 TMTC3 TMX2 TNFRSF13B TNFRSF17 TNFRSF25 TNPO1 TNXB TOP6BL TP53BP1 TPGS2 TPRN TPST1 TRAIP TSC2 TSC22D4 TSG101 TSGA10 TSNAXIP1 TSPAN19 TSR3 TTBK2 TTC19 TTN TUBGCP4 TUFM TUSC2 TVP23B TXNDC9 U2SURP UBE2D2 UBR5 UCHL5 UGT1A1 UGT1A9 ULBP2 ULK4 UQCRC2 USP32 USP4 USP6 VAC14 VKORC1L1 VPREB1 VSIR WDR47 WDR6 WDR76 WDR82 WWP2 XPO5 YIF1A YIPF4 YPEL3 YTHDF2 ZBTB39 ZC3H10 ZCWPW1 ZCWPW2 ZDHHC24 ZMYND10 ZNF181 ZNF232 ZNF385D ZNF394 ZNF408 ZNF417 ZNF48 ZNF514 ZNF526 ZNF584 ZNF675 ZNF688 ZNF747 ZNF763 ZNF764 ZNF768 ZNF771 ZNF785 ZNF789 ZNF814 ZNHIT3 ZNRD2 ZSCAN16 ZSCAN2 ZSWIM7

Column: supp_msw215_Cagan_Supplementary_Tables.xlsx-S15-Unnamed_2
Caption: Supplementary Data
Genes (44): ADAM22 ADCY8 ALK ANO5 ARL13B ATRNL1 BCR CAPN7 CCT6B CDH23 CDK8 CHCHD6 DDX10 DMXL2 FBXL7 FHOD3 KANK1 KCNIP3 KCTD7 LGALS13 MTHFD2L NEB NPFFR2 NRXN3 OCA2 OR4K2 OR5V1 PDZD9 PIAS1 PIGL PNLDC1 PRR4 PTPRC RGS7 SDK1 SLC27A2 SLC5A10 SLCO4C1 SNX29 SPDL1 UQCRC2 ZNF385D ZNF675 ZNF789

Column: supp_msw215_Cagan_Supplementary_Tables.xlsx-S15-Unnamed_3
Caption: Supplementary Data
Genes (12): DTNA DTWD2 FAF1 FBLN2 MOSMO NCOR1 NRXN1 OR11A1 SACK1G STAT4 STX19 ZNF394

Column: supp_msw215_Cagan_Supplementary_Tables.xlsx-S68-Unnamed_4
Caption: Supplementary Data
Genes (74): ACSL6 ADGB ADGRB3 ADK AGBL4 ALK ARNT2 AUTS2 C3orf52 CCDC91 CDK8 CDKAL1 CGNL1 CXCL13 DHX57 DISP1 DLGAP4 DNASE1L3 EPB41L4A FAM117B FAM162B FER1L5 GABRB1 GALNT14 GNAQ GRIK1 GRIN3A H2BC12 HDIP1 HEMK1 HIVEP3 HVCN1 ICA1L KHDRBS2 KIAA1217 KLHL8 LDB2 LHFPL3 LRBA MACROD2 MCC MDGA2 MUC13 NEK5 NRXN3 NXPE3 PC PDZRN4 PKN2 PON3 POT1 PPP3CA PTPRQ PYHIN1 R3HCC1L RAB43 RBFOX1 SGCB SGMS2 SLC4A7 SLC7A14 SLIT3 SOX5 SPIDR STAG1 STK33 TDRD1 TNIK TRAF5 TSC22D1 TSGA10 VAV3 VPS41 XPNPEP3

Column: supp_msw215_Cagan_Supplementary_Tables.xlsx-S69-Unnamed_4
Caption: Supplementary Data
Genes (46): ADGRL3 AGMO AUTS2 BANK1 CACNA1E CFAP91 CTDSPL CUX2 DLG2 EDNRA FBXL17 FNDC3B GALNT13 GAS2L3 GRIA4 GRID2 GSK3B HARS2 HDGFL3 IGF2R IMMP2L MEGF11 MTCL2 MYH14 NEGR1 NR1I2 NRXN3 PAWR PGAP1 PLCB1 PPM1L PRKG1 PTPRO RIPK2 RUSF1 SLC25A13 SLC4A4 SLC8A1 SMARCC1 SP140 TBC1D12 TEC USP46 VPS13B VWF WDPCP

Column: supp_msw215_Cagan_Supplementary_Tables.xlsx-S70-Unnamed_4
Caption: Supplementary Data
Genes (66): ADAMTSL3 AGMO AKAP6 ANKRD17 ANO10 AOPEP ATP2A2 ATXN2 BRINP3 C12orf60 CARD16 CDC42BPA CFAP299 CNBD1 CNTN1 COL5A2 COL8A1 CPNE8 CTNNAL1 DIP2B DNAJB9 DOK6 EXOC4 FNBP4 FYB1 GABRB1 GHR GTF2E1 HDGFL3 IP6K2 IPO11 KCNN2 KDM3A KNTC1 KRTCAP3 MAP2 MAPKAPK5 NBN NETO2 NNT NOP58 NRXN3 OR10V1 PBRM1 PHKB POT1 PPARD PRKDC RABGAP1L RASSF6 RIMS2 RSPO2 RXYLT1 SEC11A SENP7 SPATS2L STK31 TDRKH TFG TMEM117 TP53BP1 TPX2 YTHDF2 ZNF280D ZNF592 ZNF850

Column: supp_msw215_Cagan_Supplementary_Tables.xlsx-S71-S21_ELS_GO_enrichment_results_G_g_gorilla
Caption: Supplementary Data
Genes (22): CACNA1E CTDSPL DLG2 EDNRA GRIA4 GRID2 GSK3B IGF2R MEGF11 MYH14 NEGR1 NRXN3 PGAP1 PLCB1 PPM1L PTPRO RIPK2 SLC25A13 SLC4A4 SLC8A1 VWF WDPCP

Column: supp_msw215_Cagan_Supplementary_Tables.xlsx-S73-Unnamed_2
Caption: Supplementary Data
Genes (47): ADGRB3 AFG2A ALK ANO2 BTNL2 CADM2 CCSER1 CDH13 CDH18 CNTNAP2 COL4A3 CSMD1 DLG2 DLGAP1 FER FGF14 FRMD4A GALNTL6 GRID1 GRID2 GRM7 IDO2 INPP4B IQCJ ITGA8 KCNIP4 KIF19 KIRREL3 LRP1B MRO MSH3 NCAM2 NMNAT2 NRG3 NRXN3 OPCML OXR1 PCDH15 POT1 SDK1 SGCD SGCZ SMC3 SNTG1 SPTLC3 ZNF385D ZPLD1

Column: supp_msw215_Cagan_Supplementary_Tables.xlsx-S73-Unnamed_3
Caption: Supplementary Data
Genes (11): ASTN2 CDH12 CDK8 DIO2 DNAI2 FHOD3 HS6ST3 LRMDA MYOM2 SLAIN1 SORCS1

Column: supp_msw215_Cagan_Supplementary_Tables.xlsx-S73-Unnamed_4
Caption: Supplementary Data
Genes (5): ATP8A2 DNAH9 LRBA PRKN TUSC3

Column: supp_msw215_Cagan_Supplementary_Tables.xlsx-S98-S98_Significant_genes_in_MK_test_for_positive_selection_related_to_nervous_system
Caption: Supplementary Data
Genes (12): ADAMTS18 FTO FYCO1 HK1 KNL1 MCPH1 MTPAP NBN PHGDH RNF213 SETX VCAN

Column: supp_msw215_Cagan_Supplementary_Tables.xlsx-S99-S99_Significant_genes_in_MK-test_for_positive_selection_related_to_the_immune_system
Caption: Supplementary Data
Genes (9): ADAMDEC1 ADGRE3 C7 CD1A CSF3R HIVEP1 MX1 PTPRC ZC3HAV1

Column: supp_msw215_Cagan_Supplementary_Tables.xlsx-S100-S100_Significant_genes_in_MK_test_for_positive_selection_related_to_other_human_disorders
Caption: Supplementary Data
Genes (18): ACAN CFTR DSG4 ERCC5 FGA FN1 LAMA3 MCCC1 MYLK NLRP7 PAH PMS1 RXFP2 SLC26A3 SLC3A1 STOX1 TF WRN

Column: supp_msw215_Cagan_Supplementary_Tables.xlsx-S101-Unnamed_4
Caption: Supplementary Data
Genes (32): ADAMTS20 ADCY4 ALPK2 CFTR DUOX1 EME1 FGA FN1 GALNT14 HK1 KCNH7 KCNU1 KYNU MDN1 MUC16 MX1 NLRP7 PLAUR POLR1A PRAME PTPRC RNF213 RTN4 SCN11A SLC26A3 SP140 SSH1 VCAN WRN XRN1 ZNF213 ZNF473

Column: supp_msw215_Cagan_Supplementary_Tables.xlsx-S101-Unnamed_5
Caption: Supplementary Data
Genes (36): ACAN ADCY4 CFTR EGFLAM FAN1 FN1 HASPIN HK1 KCNH7 KCNK17 KCNU1 KIDINS220 MCPH1 MKI67 MUCL1 MYLK NBN NLRP4 PLA2G4D PLAUR POLQ POLR1A RFC1 RNF213 SCTR SEC24D SERPINA3 SETX SLC26A6 SP100 STARD13 TAF1C TEP1 VCAN XRN1 ZNF473

Column: supp_msw215_Cagan_Supplementary_Tables.xlsx-S101-Unnamed_6
Caption: Supplementary Data
Genes (11): ACAN CDH17 CLCA4 FAN1 KCNU1 MKI67 POLR1A SETX TAF1C VCAN ZNF473

Column: supp_msw215_Cagan_Supplementary_Tables.xlsx-S101-Unnamed_7
Caption: Supplementary Data
Genes (7): ACAN CDH17 EGFLAM PKD1L2 SCTR TAF1C ZBTB40
